Source: Rummagene, which extracts columns of genes from supplementary tables. Genes are given as human symbols even where the study used another organism, and not in the table's order.

Genes (5): OPN1SW, POMT1, TFF2, BTN1A1, MAPT
Column: jamapsychiatry-e233971-s001.pdf-86-WL; jamapsychiatry-e233971-s001.pdf-99-WL

Paper: PMC10585589
